Paper: PMC4488904
Gene lists read by software from the paper's tables and supplementary files (Rummagene). Names were converted to human gene symbols, whatever the organism studied; row order is not kept.

Column: v1.xml-Table_1-Gene
Genes (24): NKX2-3, IL12B, BACH2, UBE2E3, GPR37, CARD9, GPR65, ERAP1, UBE2L3, RUNX3, HHAT, GPR35, FCGR2A, EOMES, IL7R, NOS2, TYK2, PTGER4, ZMIZ1, IL23R, ERAP2, IL6R, SH2B3, ICOSLG
